Source: Rummagene, which extracts columns of genes from supplementary tables. Genes are given as human symbols even where the study used another organism, and not in the table's order.

Genes (356): A2M, ABCB11, ACSL5, ACTA2, ACTL9, ACY3, ADAMTSL1, ADAP1, AIM2, AIPL1, ALPK1, ANGPTL1, ANGPTL5, APOBEC3D, APOBEC3F, APOBEC3G, APOBEC3H, APOL1, APOL2, APOL3, APOL6, ARMC3, ART1, ART3, ASCL2, ATOSB, BATF2, BCL2L14, BCL6, BCO1, BECN2, BEND7, BTC, BTN3A1, BTN3A2, BTN3A3, C19orf38, C1R, C1S, C2, C20orf141, C2CD4A, C3, C4A, C4B, CACNA1A, CACNA1F, CACNA1I, CACNG3, CALHM5, CALHM6, CAND2, CAPS2, CASP10, CASZ1, CCDC68, CCL21, CCL25, CCR1, CD274, CD38, CD5L, CD7, CEACAM1, CFB, CHD5, CHRD, CHRNA10, CIITA, CIMAP1B, CLEC1A, CLEC7A, CLIC2, CLIC3, CMKLR2, COXFA4L2, CP, CPXM1, CSF1, CSF1R, CTSO, CTSS, CXCL11, CXCL17, CXorf65, CYP19A1, CYP21A2, DAAM2, DAPP1, DCHS1, DDX60, DDX60L, DES, DHX58, DOK5, DPYD, DTX3L, DUSP5, EBF4, EDN1, ELOVL3, ENTREP2, ERAP2, ESR1, EXOC3L1, FAM107A, FAM111A, FAM167B, FBLN5, FBXO6, FCGR2A, FFAR2, FMO3, FYB1, GBP1, GBP2, GBP3, GIMAP2, GIMAP4, GLDN, GM2A, GMPR, GRAMD2A, GRIP2, GSDMD, HAPLN3, HAVCR1, HELZ2, HERC5, HERC6, HLA-B, HLA-C, HLA-DMA, HLA-DOA, HLA-DOB, HLA-DQA1, HLA-DRB5, HLA-E, HLA-F, HNF4G, HPN, HSH2D, ICAM1, IDO2, IFI16, IFI27, IFI35, IFI44, IFI6, IFIH1, IFIT1, IFIT2, IFIT3, IFIT5, IFITM1, IGFLR1, IL12RB1, IL15RA, IL18BP, IL20, IL22RA1, IL32, IL3RA, IL6, IL7, INHBB, INPP4B, INPP5D, INSIG1, IQSEC3, IRAG1, IRF1, IRF7, IRF9, ISG15, ISG20, ITIH4, ITK, JAK2, JSRP1, KCNJ15, KCNJ2, KCNK10, KIAA0040, KIAA1217, KLHDC7B, KRT39, LAMP3, LAP3, LGALS9, LIF, LPAR6, LRRN2, LY6G5C, LYPD5, MACC1, MAFF, MAG, MDK, MEFV, MMP13, MOB3C, MR1, MRC1, MRC2, MUC1, MUC4, MVP, MX2, MYBPC2, MYH7, NAT8, NFAM1, NFIX, NLRC5, NLRP6, NMI, NOD2, NTNG2, NUGGC, NUPR1, NWD1, OAS1, OAS2, OAS3, OASL, OLFML3, OMD, OPTN, OTOF, PARP10, PARP14, PARP9, PATL2, PDCD1LG2, PIGR, PIK3AP1, PKIB, PLA2G1B, PLA2G2A, PLAAT2, PLAAT4, PLEKHH1, PLEKHS1, PLSCR1, PML, PODNL1, PPFIA4, PPP1R36, PRKCG, PRRT2, PSMB10, PSMB8, PSMB9, PSME1, PSME2, RAB43, RAG1, RARRES1, REC8, RHBDL3, RHOU, RIGI, RIPK2, RIPOR2, RND1, RNF144B, RNF19B, RNF213, RSAD2, RTP4, SAMD11, SAMD4A, SAMD9, SAMD9L, SAMHD1, SDS, SEC16B, SECTM1, SELPLG, SEMA3F, SEPTIN4, SGIP1, SLC15A3, SLC26A9, SLC2A12, SLC4A4, SLFN5, SMTNL1, SOCS1, SP100, SP110, SP140, SPTA1, SPTLC3, SSPN, STAT1, STAT2, STX11, STYK1, SYT15B, SYTL3, TAP1, TAP2, TAPBPL, TCAF2, TCN2, TEKT2, TESK2, TFEC, TGM2, THPO, TLDC2, TLR3, TMEM130, TMEM140, TMEM229B, TMEM239, TMEM40, TMEM86A, TMEM92, TMPRSS3, TNC, TNFAIP3, TNFRSF14, TNFRSF19, TNFRSF1B, TNFSF10, TNFSF13B, TNFSF14, TNS1, TNXB, TRANK1, TRIB2, TRIM21, TRIM22, TRIM31, TRIM38, TRIM69, TTLL6, TYMP, UBA7, UBD, UBE2L6, UBQLNL, UGT3A2, VCAN, VWA3B, WARS1, WDR25, WDR86, XIRP1, XRN1, ZBP1, ZMYND15, ZNF804A
Column: 41467_2023_43919_MOESM9_ESM.xlsx-top500_upregulated_GSE150196-ENSEMBL
Caption: 30 samples. Notably, cells for each sample were grown in one well in a **6**  Supplementary Data 6

Genes (355): A2M, ABCB11, ACSL5, ACTA2, ACTL9, ACY3, ADAMTSL1, ADAP1, AIM2, AIPL1, ALPK1, ANGPTL1, ANGPTL5, APOBEC3D, APOBEC3F, APOBEC3G, APOBEC3H, APOL1, APOL2, APOL3, APOL6, ARMC3, ART1, ART3, ASCL2, ATOSB, BATF2, BCL2L14, BCL6, BCO1, BECN2, BEND7, BTC, BTN3A1, BTN3A2, BTN3A3, C19orf38, C1R, C1S, C2, C20orf141, C2CD4A, C3, C4A, C4B, CACNA1A, CACNA1F, CACNA1I, CACNG3, CALHM5, CALHM6, CAND2, CAPS2, CASP10, CASZ1, CCDC68, CCL21, CCL25, CCR1, CD274, CD38, CD5L, CD7, CEACAM1, CFB, CHD5, CHRD, CHRNA10, CIITA, CIMAP1B, CLEC1A, CLEC7A, CLIC2, CLIC3, CMKLR2, COXFA4L2, CP, CPXM1, CSF1, CSF1R, CTSO, CTSS, CXCL11, CXCL17, CXorf65, CYP19A1, CYP21A2, DAAM2, DAPP1, DCHS1, DDX60, DDX60L, DES, DHX58, DOK5, DPYD, DTX3L, DUSP5, EBF4, EDN1, ELOVL3, ENTREP2, ERAP2, ESR1, EXOC3L1, FAM107A, FAM111A, FAM167B, FBLN5, FBXO6, FCGR2A, FFAR2, FMO3, FYB1, GBP1, GBP2, GBP3, GIMAP2, GIMAP4, GLDN, GM2A, GMPR, GRAMD2A, GRIP2, GSDMD, HAPLN3, HAVCR1, HELZ2, HERC5, HERC6, HLA-B, HLA-C, HLA-DMA, HLA-DOA, HLA-DOB, HLA-DQA1, HLA-DRB5, HLA-E, HLA-F, HNF4G, HPN, HSH2D, ICAM1, IDO2, IFI16, IFI27, IFI35, IFI44, IFI6, IFIH1, IFIT1, IFIT2, IFIT3, IFIT5, IFITM1, IGFLR1, IL12RB1, IL15RA, IL18BP, IL20, IL22RA1, IL32, IL3RA, IL6, IL7, INHBB, INPP4B, INPP5D, INSIG1, IQSEC3, IRAG1, IRF1, IRF7, IRF9, ISG15, ISG20, ITIH4, ITK, JAK2, JSRP1, KCNJ15, KCNJ2, KCNK10, KIAA0040, KIAA1217, KLHDC7B, KRT39, LAMP3, LAP3, LGALS9, LIF, LPAR6, LRRN2, LY6G5C, LYPD5, MACC1, MAFF, MAG, MDK, MEFV, MMP13, MOB3C, MR1, MRC1, MRC2, MUC1, MUC4, MVP, MX2, MYBPC2, MYH7, NAT8, NFAM1, NFIX, NLRC5, NLRP6, NMI, NOD2, NTNG2, NUGGC, NUPR1, NWD1, OAS1, OAS2, OAS3, OASL, OLFML3, OMD, OPTN, OTOF, PARP10, PARP14, PARP9, PATL2, PDCD1LG2, PIGR, PIK3AP1, PKIB, PLA2G1B, PLA2G2A, PLAAT2, PLAAT4, PLEKHH1, PLEKHS1, PLSCR1, PML, PODNL1, PPFIA4, PPP1R36, PRKCG, PRRT2, PSMB10, PSMB8, PSMB9, PSME1, PSME2, RAB43, RAG1, RARRES1, REC8, RHBDL3, RHOU, RIGI, RIPK2, RIPOR2, RND1, RNF144B, RNF19B, RNF213, RSAD2, RTP4, SAMD11, SAMD4A, SAMD9, SAMD9L, SAMHD1, SDS, SEC16B, SECTM1, SELPLG, SEMA3F, SEPTIN4, SGIP1, SLC15A3, SLC26A9, SLC2A12, SLC4A4, SLFN5, SMTNL1, SOCS1, SP100, SP110, SP140, SPTA1, SPTLC3, SSPN, STAT1, STAT2, STX11, STYK1, SYTL3, TAP1, TAP2, TAPBPL, TCAF2, TCN2, TEKT2, TESK2, TFEC, TGM2, THPO, TLDC2, TLR3, TMEM130, TMEM140, TMEM229B, TMEM239, TMEM40, TMEM86A, TMEM92, TMPRSS3, TNC, TNFAIP3, TNFRSF14, TNFRSF19, TNFRSF1B, TNFSF10, TNFSF13B, TNFSF14, TNS1, TNXB, TRANK1, TRIB2, TRIM21, TRIM22, TRIM31, TRIM38, TRIM69, TTLL6, TYMP, UBA7, UBD, UBE2L6, UBQLNL, UGT3A2, VCAN, VWA3B, WARS1, WDR25, WDR86, XIRP1, XRN1, ZBP1, ZMYND15, ZNF804A
Column: 41467_2023_43919_MOESM9_ESM.xlsx-top500_upregulated_GSE150196-SYMBOL
Caption: 30 samples. Notably, cells for each sample were grown in one well in a **6**  Supplementary Data 6

Genes (370): ABCG1, ACER3, ACTL7B, ADA, ADCY3, AFF4, AGTPBP1, AIM2, AMN1, ANKH, ANKRD65, ANO10, AP3S1, APOL1, APOL3, APOL6, ARHGAP1, ARHGAP6, ARID3A, ASB7, ATP6V0D1, B3GAT3, B4GALT5, BAK1, BATF2, BAZ2A, BCAT2, BCL6, BCR, BLCAP, BMF, BMP10, BNIP5, BPNT2, BRIX1, BST2, BTBD1, C14orf132, C19orf12, C1QTNF6, C1R, C1RL, C2CD2L, C2CD4B, C3, C9, CABLES2, CACNG3, CAPNS1, CASP7, CCDC81, CCND1, CCNL1, CD59, CD70, CDC42EP4, CDC7, CDCP1, CDH10, CEBPD, CEBPE, CENPN, CEP162, CEP170B, CFAP126, CHAC1, CHD5, CHRD, CIB1, CISH, CLDN24, CMA1, COPG1, COPZ1, CPM, CRABP1, CRAT, CREBRF, CRIM1, CRTC3, CSF1, CTDSP1, CUL4A, CWC27, CXCL2, DBNDD1, DDX23, DENND1A, DENND4A, DHX35, DRAM1, DST, DTX3L, DUSP10, DYNLT3, E2F4, EDEM2, EDN2, EED, EEF1A1, EGLN3, EGR1, EIF1, EIF4A3, ELN, EN1, ENO1, ENSA, EPG5, EPPK1, ERCC6, ERI1, ETFBKMT, ETNPPL, EXO1, FABP12, FAM167B, FBXO46, FERRY3, FGD5, FGFR2, FKBP1A, FLNB, FOXK1, FZD1, FZD5, GALNT12, GATAD2A, GBP5, GCLM, GEN1, GFM1, GMPPB, GOLGA6D, GP9, GPR37, GPX4, GREM2, GUCA1B, HAPSTR1, HELB, HM13, HPCAL1, ICAM1, ICE1, IDO2, IFI16, IFNAR2, IGFLR1, IL15, IL1R1, IL4R, IL6ST, INCENP, INO80, IPO8, IQCK, IRF1, IRF2, ITGB1BP1, ITGB4, ITPKC, JARID2, JDP2, KCNU1, KDM6B, KDSR, KIAA0040, KICS2, KIF2A, KLF4, KLHDC7B, KLHL29, KRT18, LAMP1, LAPTM4B, LBH, LDLR, LGALS3BP, LHX9, LIPH, LMO3, LONP2, LPIN1, LRRC14B, LRRC61, MAFA, MARK3, MCRIP1, MDGA1, MITD1, MKI67, MKLN1, MRPL28, MSI2, MSL3, MSN, MSRB1, MTHFD2, MUC1, MYH13, MYL9, MYPN, NAGLU, NAPA, NCOA7, NDST2, NEK1, NLRC5, NME4, NNMT, NOL10, NPAS4, NPFF, NT5C2, NUCB1, NUP107, NUP210, NUPR1, NXN, NYNRIN, OAZ1, OGFOD2, PACSIN3, PANK3, PATL2, PDIK1L, PHLDB2, PHYHIP, PIAS3, PIGB, PIK3CG, PITRM1, PKP1, PLAC9, PLK2, PLSCR1, PLSCR4, PLXDC1, POLD4, POLE, PPP1R26, PPP3CB, PRAG1, PREX1, PRKCG, PRPF4, PRRC2B, PTGES3, PTK6, PTP4A2, PTPN2, PUS3, PUSL1, R3HDM4, RAB36, RAB7B, RAD50, RBM27, RBM3, RELA, RGS5, RHOT1, RNF19B, RNF213, RNF215, RPEL1, RPL28, RPS3, RTN4IP1, S100A11, SAP30BP, SDR42E2, SECTM1, SELPLG, SERTAD1, SETBP1, SGMS2, SH2B2, SIPA1L1, SLC1A2, SLC1A3, SLC22A2, SLC25A44, SLC35F6, SLC38A11, SLC50A1, SLC9A8, SMAD6, SMARCD3, SMG1, SMPD1, SMU1, SNRNP27, SNX15, SNX33, SOCS3, SPATA12, SPRED2, SPTSSA, SPTY2D1, SRSF5, SSR1, SSTR1, ST6GAL1, ST6GALNAC2, STAT1, STAT2, STAT3, STEAP4, STK11, STOM, STOML1, SYNGR2, TAF1B, TARS1, TBL1X, TBX3, TEAD4, TGM2, TLX3, TMEM121, TMEM139, TMEM200C, TMEM239, TMEM247, TMEM270, TMEM40, TMEM61, TMPRSS3, TNFRSF1A, TNFRSF6B, TNS1, TOP1, TP53BP1, TPRN, TRERF1, TRIB1, TRIM17, TRIM21, TRIM25, TRIML1, TSPAN15, TSPAN7, TVP23A, U2AF2, UBAC1, UBE2I, UBR1, UHRF1, USP24, USP9X, WAS, WDR25, XCR1, YIPF5, ZC3HAV1, ZDHHC22, ZFAT, ZFP1, ZFP36, ZFYVE28, ZNF114, ZNF181, ZNF223, ZNF302, ZNF410, ZNF445, ZNF473, ZNF496
Column: 41467_2023_43919_MOESM10_ESM.xlsx-top500_STAT1_ChIPseq_ENCSR000EZ-SYMBOL
Caption: manual intervention (Fig. 5a). Upon NSP analysis by DIA mass spectrometry (90 min method, **7**)  Supplementary Data 7

Genes (370): ABCG1, ACER3, ACTL7B, ADA, ADCY3, AFF4, AGTPBP1, AIM2, AMN1, ANKH, ANKRD65, ANO10, AP3S1, APOL1, APOL3, APOL6, ARHGAP1, ARHGAP6, ARID3A, ASB7, ATP6V0D1, B3GAT3, B4GALT5, BAK1, BATF2, BAZ2A, BCAT2, BCL6, BCR, BLCAP, BMF, BMP10, BNIP5, BPNT2, BRIX1, BST2, BTBD1, C14orf132, C19orf12, C1QTNF6, C1R, C1RL, C2CD2L, C2CD4B, C3, C9, CABLES2, CACNG3, CAPNS1, CASP7, CCDC81, CCND1, CCNL1, CD59, CD70, CDC42EP4, CDC7, CDCP1, CDH10, CEBPD, CEBPE, CENPN, CEP162, CEP170B, CFAP126, CHAC1, CHD5, CHRD, CIB1, CISH, CLDN24, CMA1, COPG1, COPZ1, CPM, CRABP1, CRAT, CREBRF, CRIM1, CRTC3, CSF1, CTDSP1, CUL4A, CWC27, CXCL2, DBNDD1, DDX23, DENND1A, DENND4A, DHX35, DRAM1, DST, DTX3L, DUSP10, DYNLT3, E2F4, EDEM2, EDN2, EED, EEF1A1, EGLN3, EGR1, EIF1, EIF4A3, ELN, EN1, ENO1, ENSA, EPG5, EPPK1, ERCC6, ERI1, ETFBKMT, ETNPPL, EXO1, FABP12, FAM167B, FBXO46, FERRY3, FGD5, FGFR2, FKBP1A, FLNB, FOXK1, FZD1, FZD5, GALNT12, GATAD2A, GBP5, GCLM, GEN1, GFM1, GMPPB, GOLGA6D, GP9, GPR37, GPX4, GREM2, GUCA1B, HAPSTR1, HELB, HM13, HPCAL1, ICAM1, ICE1, IDO2, IFI16, IFNAR2, IFNAR2-IL10RB, IGFLR1, IL15, IL1R1, IL4R, IL6ST, INCENP, INO80, IPO8, IQCK, IRF1, IRF2, ITGB1BP1, ITGB4, ITPKC, JARID2, JDP2, KCNU1, KDM6B, KDSR, KIAA0040, KICS2, KIF2A, KLF4, KLHDC7B, KLHL29, KRT18, LAMP1, LAPTM4B, LBH, LDLR, LGALS3BP, LHX9, LIPH, LMO3, LOC127814297, LONP2, LPIN1, LRRC14B, LRRC61, MAFA, MARK3, MCRIP1, MDGA1, MITD1, MKI67, MKLN1, MRPL28, MSI2, MSL3, MSN, MSRB1, MTHFD2, MUC1, MYH13, MYL9, MYPN, NAGLU, NAPA, NCOA7, NDST2, NEK1, NLRC5, NME4, NNMT, NOL10, NPAS4, NPFF, NT5C2, NUCB1, NUP107, NUP210, NUPR1, NXN, NYNRIN, OAZ1, OGFOD2, PACSIN3, PANK3, PATL2, PDIK1L, PHLDB2, PHYHIP, PIAS3, PIGB, PIK3CG, PITRM1, PKP1, PLAC9, PLK2, PLSCR1, PLSCR4, PLXDC1, POLD4, POLE, PPP1R26, PPP3CB, PRAG1, PREX1, PRKCG, PRPF4, PTGES3, PTK6, PTP4A2, PTPN2, PUS3, PUSL1, R3HDM4, RAB36, RAB7B, RAD50, RBM27, RBM3, RELA, RGS5, RHOT1, RNF19B, RNF213, RNF215, RPEL1, RPL28, RPS3, RTN4IP1, S100A11, SAP30BP, SECTM1, SELPLG, SERTAD1, SETBP1, SGMS2, SH2B2, SIPA1L1, SLC1A2, SLC1A3, SLC22A2, SLC25A44, SLC35F6, SLC38A11, SLC50A1, SLC9A8, SMAD6, SMARCD3, SMG1, SMPD1, SMU1, SNRNP27, SNX15, SNX33, SOCS3, SPATA12, SPRED2, SPTSSA, SPTY2D1, SRSF5, SSR1, SSTR1, ST6GAL1, ST6GALNAC2, STAT1, STAT2, STAT3, STEAP4, STK11, STOM, STOML1, SYNGR2, TAF1B, TARS1, TBL1X, TBX3, TEAD4, TGM2, TLX3, TMEM121, TMEM139, TMEM200C, TMEM239, TMEM247, TMEM270, TMEM40, TMEM61, TMPRSS3, TNFRSF1A, TNFRSF6B, TNS1, TOP1, TP53BP1, TPRN, TRERF1, TRIB1, TRIM17, TRIM21, TRIM25, TRIML1, TSPAN15, TSPAN7, TVP23A, U2AF2, UBAC1, UBE2I, UBR1, UHRF1, USP24, USP9X, WAS, WDR25, XCR1, YIPF5, ZC3HAV1, ZDHHC22, ZFAT, ZFP1, ZFP36, ZFYVE28, ZNF114, ZNF181, ZNF223, ZNF302, ZNF410, ZNF445, ZNF473, ZNF496
Column: 41467_2023_43919_MOESM10_ESM.xlsx-top500_STAT1_ChIPseq_ENCSR000EZ-ENSEMBL
Caption: manual intervention (Fig. 5a). Upon NSP analysis by DIA mass spectrometry (90 min method, **7**)  Supplementary Data 7

Genes (103): ABHD16A, APOL2, APOL6, ARHGAP29, BICD2, C1S, C3, CARHSP1, CD47, CD70, CNDP2, COMMD8, COQ10B, COQ8B, CRK, CSRNP1, CTSV, CXCR4, DENND1A, DLGAP4, DMGDH, DNAJC12, ELOA, FOLR1, GABARAPL1, GFUS, GRAMD2B, GUK1, HFE, HLA-A, HLA-C, HLA-E, ICAM1, IER3, IFI16, IFI30, IFI35, IFIH1, IRF2BPL, ITM2B, ITPK1, KLF3, LACTB, LAP3, MRAS, MT-ATP8, MUC1, MVP, NECTIN2, NMI, NNMT, NUB1, OAF, OAS3, OTULINL, PABIR2, PARP12, PCYT1A, PLPP3, PLSCR1, PML, PROCR, PSME2, RALA, RALB, RC3H1, RNF114, RNF213, RPS6KA5, S100A6, SAMD9, SELENOT, SIN3B, SLC25A28, SLC35C1, SLC7A6OS, SOD2, SOS1, SP110, SRSF8, STAT1, STING1, STX11, SUMO1, TAP1, TAP2, TAPBP, TICAM1, TOR4A, TPRN, TRAFD1, TRIM38, TRIM56, TRMT61A, TSKS, TYMP, UBR1, VEZF1, WARS1, WDR45B, XRN1, ZC3HAV1, ZNF593
Column: 41467_2023_43919_MOESM11_ESM.xlsx-heatmap_protein_subset-Genes
Caption: the 5 time points and CV < 20% across all time points; Supplementary Data **8**  Supplementary Data 8

Paper: PMC10716174
